Source: Rummagene, which extracts columns of genes from supplementary tables. Genes are given as human symbols even where the study used another organism, and not in the table's order.

Genes (283): ABCG2 ACKR3 ACTC1 ACTN1 ADAMTS18 ADGRL2 AFAP1L2 AHCYL1 AHNAK AIF1L AKAP12 AMOT ANKS1A ANXA2 ANXA3 AP1S1 APOE ARHGAP24 ARHGAP29 ARL6IP1 ASNS ATP1B1 ATP2B1 ATP6AP2 B3GNT7 BAMBI BMP2 BOC BZW2 C11orf96 C1QBP CALM2 CCBE1 CCDC3 CCDC6 CCND1 CCND3 CCNG2 CCNI CD24 CD99 CDC42 CDC50A CDH1 CDH3 CDKN1C CDV3 CDX2 CDX4 CEBPA CENPV CERS4 CKB CLDN10 CLINT1 COL6A1 CORO2A COTL1 CREB3L2 CREG1 CSRP1 CTHRC1 CTSL CTSV CTTNBP2 DAAM1 DACT1 DBI DCLK1 DDX21 DEK DIO3 DLGAP4 DNAJC15 DOK4 DSEL DSP DSTN DUSP6 DYNLL1 EBPL EDNRB EPAS1 EPCAM ETV4 EVX1 EZR FABP5 FABP7 FAM89A FBLN1 FEZ1 FGFR1 FLRT3 FOS FOXH1 FOXO3 FUT8 GABRP GADD45A GAL GAS1 GATA3 GCLM GLB1 GOLM1 GPR157 H2AJ H2AZ1 HAND1 HAPLN1 HEBP1 HERPUD1 HES1 HEY1 HMGA1 HMGN2 HOXB2 HSPB1 HSPB8 HSPD1 HSPE1 ID3 ID4 IFITM3 IGFBP3 IGFBP5 IGFBP7 ISL1 ITM2B KALRN KANK1 KCNK12 KIAA1217 KNOP1 KRT19 KRT7 KRT8 LCP1 LDHA LIN28A LMNA LRRN1 LUM LYAR MACIR MAFB MAGED1 MAGI3 MANBA MAP1B MCOLN3 MDK MEIS1 MEIS2 MESD MESP1 MORF4L2 MPC2 MPZL1 MSX1 MSX2 MT2A MXD4 MXRA5 MYADM MYL6 MYL9 MYO1B NASP NES NKX1-2 NME1 NPC2 NPM1 NQO2 NRIP1 NTS NUCLEOLIN NUDT4 OAT OSBPL9 PALLD PBX1 PCDH10 PDCD4 PDLIM1 PEG10 PHLDA1 PKDCC PLA2G2A PLD3 PLPP3 PLXNA2 PMP22 PNP POU5F1 PPARG PRSS12 PSAT1 PSIP1 PTMA PTS PYCARD RAB11FIP1 RAB31 RAB5C RANBP1 RASGRP1 RBMS1 RBPMS RGS5 RPL22L1 RPUSD3 S100A10 S100A11 S100A13 SALL1 SALL4 SAMD1 SAT1 SCAF11 SCUBE3 SDC4 SELENOM SEPHS1 SEPTIN11 SERINC5 SERPINB9 SERPINE2 SESN3 SFRP1 SFRP2 SGK1 SH3BP5 SIRAL2 SLC12A2 SLC16A9 SLC1A5 SLC38A1 SLC38A2 SLC8A1 SMARCA2 SMTNL2 SNX2 SOCS3 SOX4 SOX7 SP5 SPINT2 SPRY4 SQLE STOM TACC1 TAGLN2 TBCA TCEAL9 TCF4 TCF7L2 TCIM TINAGL1 TLE4 TM7SF2 TMBIM6 TMEM167A TMTC1 TPD52 TPM1 TRIM55 TRIML2 TRPM7 TSC22D1 TUBA1A TUBB2B UBE2J1 WFDC2 WLS WNT5A WNT5B WNT6 YPEL2 ZFHX3 ZFP36L2
Column: 41467_2023_43871_MOESM4_ESM.xlsx-DEG_list-Unnamed_25
Caption: dimensionality reduction and clustering of scRNA-seq data were performed using R package Seurat (v. 3.**1**)  Supplementary Data 1

Genes (785): AASDHPPT ABCG2 ACAT2 ACKR3 ACLY ACSS2 ACTA2 ACTC1 ADAMTS6 ADGRL2 ADI1 AGL AGRN AHCYL1 AHNAK AIF1L AK3 AKAP9 ALDH2 AMER2 AMOTL1 ANKRD1 ANKRD11 ANKRD65 ANXA1 ANXA2 ANXA3 AOPEP AP1M2 AP1S1 AP1S2 AP2M1 APCDD1 APELA APLP2 APOC1 APOE APRT ARHGAP24 ARID3A ARID5B ARL6IP5 ARPC1A ARPC3 ASCL4 ATP12A ATP1A1 ATP1B3 ATP5F1C ATP6AP2 ATP6V1E1 ATRX AURKAIP1 B2M B3GNT2 BAD BAG2 BASP1 BAZ1A BAZ1B BAZ2B BBX BCAM BCL11A BCL11B BEX2 BLCAP BMP7 BNIP3L BORCS7 BTG1 BTG3 BZW2 C11orf96 C12orf57 C1GALT1 C1QBP C5orf24 CA12 CA5B CACYBP CADM1 CALM1 CALM2 CALR CAMK2N1 CAMK4 CANX CAPN6 CARHSP1 CAST CBX5 CCDC3 CCDC6 CCDC71L CCDC80 CCDC88A CCNB1IP1 CCND1 CCND2 CCND3 CCNDBP1 CCT3 CD151 CD24 CD55 CD59 CDC50A CDH1 CDH11 CDH2 CDH3 CDK4 CDK6 CDV3 CDX2 CEBPA CEBPD CEMIP2 CEP290 CERS4 CGN CHCHD10 CHCHD2 CHD9 CIBAR1 CIMAP3 CIRBP CITED2 CKB CKS2 CLCN5 CLDN10 CLDN4 CLDN6 CLDN7 CLINT1 CLTC CMTM3 CNBP CNN1 CNN2 CNTNAP2 COL17A1 COL1A1 COL1A2 COL2A1 COL3A1 COL4A1 COL4A2 COL5A1 COL5A2 COL6A1 COL6A3 COMMD3 COMT COPB2 COQ2 COXFA4 CRABP2 CREB3L2 CREG1 CRHBP CRYM CST3 CTNNB1 CTSC CTSL CTSV CTXN1 CUEDC2 CXADR CXCL12 CXCL14 CXXC5 DAAM1 DACH1 DAG1 DBI DCPH1 DCTPP1 DDAH2 DDR1 DDR2 DDT DEK DENR DEPDC1 DGCR6 DHCR24 DIAPH2 DIO3 DKK1 DLX5 DMD DNAJC1 DNAJC15 DNMT3B DOCK9 DSE DSP DST DSTN DTX4 DUSP2 DYNLL1 EBP EBPL EDNRB EFNB2 EGR1 EID1 EIF3K ELOVL6 EMILIN1 EMP3 EN1 ENAH ENC1 ENO1 ENPEP ENPP1 EPAS1 EPCAM EPHA4 ERG28 ERP29 EVA1B EYA1 EZR FABP5 FABP7 FAM110B FAM184A FAM3C FAM89A FAM89B FARP1 FASN FAT1 FDFT1 FDPS FDX1 FERMT1 FGF13 FGF18 FGFBP1 FGFR2 FILIP1L FJX1 FKBP1A FKBP4 FLRT3 FMNL2 FN1 FOS FRMD4B FRMD6 FSCN1 FST FTL FUOM FUT8 FZD8 GABRP GAL GAS1 GATA2 GATA3 GCLM GDF6 GGH GJA1 GLA GLB1 GLCE GLDC GNG5 GOLIM4 GOLM1 GPC3 GPR157 GPR161 GPRC5C GRHL1 GSTO1 GSTP1 GUCY1A1 GYPC H1-0 H1-10 H1-2 H1-3 H2AJ H3-3A H4C3 HAND1 HAND2 HAPLN1 HAS2 HDIP1 HERC5 HES1 HES4 HLA-B HLA-C HLA-DQB1 HLA-DRB1 HMGA1 HMGA2 HMGCR HMGCS1 HMX1 HOMER3 HOXA10 HOXA9 HOXB2 HOXB6 HPGD HRAS HSBP1 HSP90AA1 HSP90AB1 HSP90B1 HSPA5 HSPA8 HSPB1 HSPB8 HSPH1 HTATIP2 HTRA1 ID1 ID3 ID4 IDH1 IDI1 IER2 IER5L IFI16 IFT57 IGDCC3 IGFBP2 IGFBP3 IGFBP4 IGFBP5 IGFBP7 INSIG1 IRF6 IRX3 ISG15 ITGA4 ITGA6 ITGAV ITGB1 ITM2C ITPRID2 JAG1 KALRN KAZN KCNK12 KCNMA1 KCTD12 KHDRBS3 KIDINS220 KIF5C KIFAP3 KLHL42 KMT2E KNOP1 KPNA2 KRT18 KRT19 KRT7 KRT8 KTN1 L1TD1 LAMB1 LAMC1 LAPTM4B LARP1 LCP1 LDHB LEF1 LHFPL6 LIN28A LITAF LIX1 LLGL2 LMAN2 LMNA LMNB1 LMO1 LMO2 LMO4 LMO7 LRATD1 LRRC59 LRRN1 LUM LY6E LYN LYPD1 LYPD6B MACROH2A1 MAGED2 MAGI3 MAML2 MANBA MAP1B MAP4K4 MARCHF6 MARCKS MARK1 MCM7 MCRIP1 MDFI MDH1 MDK MESD MEST METTL9 MEX3A MFAP2 MFGE8 MGST1 MID1IP1 MIF MIMS2 MLEC MLLT11 MMD MMP14 MMP2 MPC2 MPHOSPH8 MPPED2 MPZL1 MRC2 MRPS15 MRS2 MSMO1 MSX1 MT-CO1 MT1X MVD MYBL2 MYL7 MYO1B MZT2B NAV2 NDN NDUFAF8 NECTIN2 NEDD9 NEFM NET1 NEU1 NFIL3 NHERF1 NICOL1 NKTR NLGN4X NME1 NQO1 NR2F2 NR6A1 NREP NRIP1 NRP2 NSD3 NSDHL NTS NUDT4 OAZ1 OCIAD2 ODC1 OGA OLFML3 ORAI2 OSBPL9 OSTC OXR1 PAFAH1B3 PAPSS1 PARD6G PBX1 PCDH17 PCDH18 PCDH7 PCM1 PCNA PCOLCE PCSK1N PCYT2 PDE4D PDE5A PDGFA PDGFC PDHB PDIA3 PDIA4 PDIA6 PDLIM4 PDLIM7 PDPN PDRG1 PEG10 PERP PFN1 PFN2 PGF PGP PHLDA1 PHLDA3 PHPT1 PIEZO2 PIK3R1 PITPNA PKDCC PKIA PKM PKP2 PLA2G2A PLAAT3 PLEKHO1 PLK2 PLP2 PLPP3 PLPPR3 PLXNB2 PMAIP1 PMP22 PODXL POLR1H POLR2G POLR2L POSTN POU5F1 POU5F1B PPARG PPIB PPP1CA PPP1R14B PPP1R2 PRAG1 PRCP PRDX1 PRDX4 PRLR PRNP PRRX1 PRSS23 PRSS8 PRTG PSAT1 PSMA3 PSMB1 PSMD1 PTGFRN PTHLH PTS QPRT RAB11FIP1 RAB31 RAB32 RAB3B RAI14 RARRES2 RASGRP1 RBM47 RBPMS RBPMS2 REEP5 RESF1 REXO2 RFC1 RGS5 RHOB RIPOR2 RND3 RNF145 ROBO1 ROR1 RPN2 RPS10 RPUSD3 RRBP1 RSL1D1 RUNX1 RUNX1T1 S100A10 S100A11 S100A16 S100A6 SAT1 SATB1 SC5D SCD SCG3 SCGB3A2 SDC1 SDC2 SDC4 SDF2L1 SEC11A SEC61B SELENOW SEMA3C SEMA5A SEMA6A SEPTIN6 SERF2 SERPINB9 SERPINE2 SERPINF1 SERTAD4 SESN3 SFN SFRP2 SGK1 SH2D4A SH3BP5 SH3YL1 SHD SHTN1 SIPA1L2 SLC12A2 SLC16A1 SLC16A9 SLC1A5 SLC25A1 SLC2A1 SLC2A3 SLC2A4RG SLC38A1 SLC3A2 SLC6A6 SLC7A3 SLC7A5 SLC7A8 SLC8A1 SMAGP SMARCA2 SMTNL2 SNCAIP SNRPN SNX2 SOCS3 SON SOX11 SPARC SPATS2L SPPL2A SPRY2 SQLE SRM SRSF8 SSBP4 ST6GAL2 ST6GALNAC3 STIP1 STK26 STMN1 STOM SVBP SVIL SYDE2 SYNE2 SYNPO2 SYTL1 TACC1 TAGLN TAGLN2 TBC1D1 TBCA TBL1XR1 TCAF1 TCEAL3 TCEAL4 TCEAL7 TCIM TEAD4 TENT5B TERF1 TFAP2A TFAP2B TFAP2C TFPI TGFB1I1 TGFBI TIMCC TIMP3 TJP1 TKT TLCD1 TLE5 TM2D2 TM7SF2 TMBIM6 TMC5 TMED2 TMEM123 TMEM167A TMEM37 TMEM41B TMEM54 TMEM64 TMEM98 TMSB10 TMSB15A TMT1A TMTC1 TMX4 TNFRSF19 TNNT1 TNRC6B TP63 TPBG TPD52 TPD52L1 TPM2 TPM3 TPM4 TRIM33 TRIM44 TRIM71 TRIML2 TRPM7 TRPS1 TSC22D1 TSC22D3 TSHZ2 TSPAN5 TSTD1 TTC3 TUBA1A TUBA1C TUBB2A TUBB2B TUT4 TWIST1 TXNIP TYRO3 U2SURP UBE2E3 UBE2J1 UBE2S UCP2 UGP2 UNC5B UNC5C UQCRH UQCRQ VAMP7 VCAN VEZF1 VGLL4 VIM WASF1 WASF2 WASL WDR1 WDR77 WFDC2 WNT5A WNT5B WNT6 WWC3 YBX3 YPEL2 YWHAG ZBTB44 ZFHX4 ZFP36L1 ZFP36L2 ZFP42 ZKSCAN1 ZNF292 ZNF326 ZNF428 ZNF462 ZNF503 ZNF521 ZNF552 ZNF580
Column: 41467_2023_43871_MOESM4_ESM.xlsx-DEG_list-Unnamed_33
Caption: dimensionality reduction and clustering of scRNA-seq data were performed using R package Seurat (v. 3.**1**)  Supplementary Data 1

Genes (631): AASS ABCG2 ABLIM1 ABRAXAS1 ACAT2 ACTC1 ADD1 ADD2 ADI1 ADM AHCY AHNAK AIG1 AK4 AKAP1 AMIGO2 ANP32B ANXA2 ANXA3 ANXA6 AP1S2 APLNR ARF1 ARHGDIA ARID1A ARID3A ARL3 ARL4C ARLN ARPC1A ARPC3 ASNS ATOX1 ATP12A ATP5F1E ATP5MC2 B2M BAMBI BAZ1A BBLN BCAT1 BCL7C BCLAF1 BEX1 BEX2 BMP2 BMP4 BNIP3 BNIP3L BST2 BTF3L4 BZW1 CA12 CA2 CACHD1 CALR CALU CAMKK2 CAMTA1 CASP6 CBR1 CCDC112 CCDC34 CCDC50 CCDC85B CCDC90B CCN1 CCN2 CCNB1IP1 CCND1 CD1D CD24 CD63 CD9 CDC42EP3 CDCA7L CDH11 CDH2 CDKN1C CDX1 CDX2 CDX4 CENPE CERS4 CETN2 CFAP298 CFAP95 CFC1 CHCHD6 CHD3 CHD4 CHST2 CITED2 CITED4 CKAP4 CKB CKS2 CLDN3 CLDN7 CLSPN CLTC CLU CMAS CNIH4 CNMD CNN2 CNTFR CNTNAP2 COL1A2 COL5A2 COL6A1 COL6A2 COL9A2 COPB1 COX5A COX7C CRABP1 CRABP2 CREB3L2 CREBBP CRIPTO CSK CTSC CXADR CXXC1 CYB5A CYBA DBI DDAH2 DDIT4 DDX5 DHCR24 DHX36 DIAPH2 DIO3 DLC1 DLL3 DMD DMKN DNAJA1 DNAJB6 DNAJC1 DNAJC7 DNMT3B DOK4 DPPA4 DPYSL3 DSC2 DSEL DSP DTYMK DUSP6 ECHDC1 EDIL3 EDNRB EEF1A1 EGLN1 EIF1AX EIF1B EIF2AK4 EIF2S3 EIF3K EIF4A2 EIF4B EIF4EBP1 EIF4G1 EIF4G2 EIF5 ENC1 ENO1 ENO2 ENY2 EPCAM EPRS1 ESRP1 EVX1 EZR FABP5 FADS1 FAM162A FAM222B FAM89A FBL FBLN1 FBN2 FDX1 FEN1 FGF2 FGFBP3 FKBP1B FN1 FNDC3A FOXF1 FOXH1 FSCN1 FXYD5 FZD10 FZD2 FZD5 FZD7 GABRB3 GADD45G GALNT1 GAPDH GATA3 GATA6 GCA GCAT GCSH GJA1 GMNN GNAI1 GNAS GNB4 GNG4 GOLIM4 GPC4 GPI GPM6B GPR160 GPR176 GRAMD1A GRID2 GSTO1 GTF3A GULP1 GYPC H2AJ H2AX H3-3B HAND1 HAPLN1 HAS2 HEBP2 HECTD1 HES6 HES7 HILPDA HK1 HK2 HLA-DQB1 HMGB3 HMGN1 HMGN2 HNRNPDL HNRNPM HNRNPR HOOK1 HOXA1 HOXA10 HOXA3 HOXB2 HOXB3 HOXB4 HOXB5 HOXB6 HOXB7 HOXB8 HOXB9 HOXC6 HOXC8 HSBP1 HSP90AA1 HSPA5 HSPB8 HSPH1 HVCN1 HYAL2 ID1 ID2 ID3 ID4 IER2 IER3 IFITM2 IFT57 IGDCC3 IGF2BP3 IGFBP2 IGFBP4 IMPA2 IMPDH2 INSIG2 INTS13 IQGAP2 ISCA1 ISL1 ITGA5 ITGA6 ITGB8 JADE1 JARID2 KCMF1 KDELR2 KDM5B KDR KHDRBS3 KIF1A KIF5B KLF6 KRR1 KRT18 KRT19 KRT8 KTN1 L1TD1 LAMC1 LARP7 LBH LDHA LEF1 LIMD2 LIMS1 LIN28B LIX1 LMNB1 LY6E LY6G6F-LY6G6D LYPD6B LZTS1 MACF1 MACROH2A2 MAD2L2 MAGED1 MAGED2 MAL2 MANF MAP1B MAP4K4 MARCKS MCOLN3 MDFIC MDK MDN1 MEIS3 MESP1 MEST METTL26 MGST1 MIXL1 MLEC MLLT11 MLLT3 MME MMP2 MPC2 MRPS34 MRS2 MSH2 MSX1 MSX2 MT-ATP6 MT-CO3 MT-CYB MT-ND1 MT-ND2 MT-ND3 MT-ND5 MT-ND6 MT1G MT1X MT2A MTDH MTHFD2 MTIF3 MUC3A MYC MYEF2 MYO10 MYSM1 N4BP3 NANOG NCOA4 NDUFA6 NEFM NFE2L3 NIPSNAP1 NKD1 NME3 NODAL NPFF NPM3 NQO1 NRP2 NSG1 NTS OAF OAZ2 OCIAD2 OLFML3 OSBPL10 P3H2 P4HA1 PAK1 PALLD PARK7 PAWR PBRM1 PCDH1 PCDH10 PCED1B PCK2 PCLAF PDGFA PDK1 PDLIM1 PDLIM2 PDPN PDZD4 PEBP1 PGAM1 PGK1 PGP PHC1 PHLDA1 PIAS2 PIF1 PIM2 PIM3 PKN1 PLA2G2A PLAAT3 PLEKHO1 PLPP2 PLS3 PLSCR1 PLXNA2 PMAIP1 PMP22 PNP PODXL POLR3G POU3F1 POU5F1 POU5F1B PPIB PPP1CC PPP1R14C PRAC1 PRDX4 PRICKLE1 PRRX1 PRTG PSAT1 PSIP1 PSMC6 PTCH1 PTK7 PTMS PTPRZ1 PWWP2A PXDN PYCARD PYCR1 RAC3 RAI14 RARG RARRES2 RASSF9 RBM3 RBM39 RBM47 RBP1 RBPJ RBPMS RCN2 RDX RESF1 REXO2 RFLNB RHEB RHOBTB3 RHOC RIMKLA RND3 RNF115 RNF19A RNF7 ROBO1 ROCK2 RPL12 RPS25 RRBP1 RRM2 RSPO3 RTN3 S100A10 S100A11 SALL1 SALL4 SBDS SCGB3A2 SDF2L1 SEC11C SEC31A SEC61B SEMA6A SEPHS1 SEPTIN7 SERPINB1 SERPINB9 SERPINE2 SFRP1 SFRP2 SKA1 SKAP2 SKIL SLBP SLC16A1 SLC16A2 SLC16A3 SLC25A24 SLC25A36 SLC29A1 SLC2A1 SLC2A3 SLC4A7 SLCO2A1 SLIT2 SMC2 SMC4 SMC6 SMIM3 SMS SNAI1 SNAI2 SNF8 SNRPN SOCS1 SOX2 SOX4 SP5 SPARC SPATS2L SPCS3 SPPL2A SPRY4 SRRT SRSF2 SRSF3 SSBP2 ST3GAL6 STC1 STC2 STIL STRBP SUCLG1 SUN1 TAGLN TALDO1 TAX1BP1 TBX3 TBX6 TBXT TCEAL3 TCEAL9 TCF15 TCF25 TCF4 TCF7L1 TCF7L2 TDRP TENT5B TERF1 TET1 TGIF1 THY1 TKT TLE3 TM7SF3 TMEM131 TMEM14B TMEM154 TMEM54 TMEM98 TMSB10 TMSB4X TNFRSF12A TNNI3 TOMM20 TOMM7 TOP1 TP53I3 TPI1 TRAP1 TRMT112 TSPAN4 TSPAN6 TSPO TTN TUBA1A TUBA4A TUBB2B TUBB4B UBE2E3 UCHL1 UGP2 UNC5B UPP1 URAD USP28 USP44 VAMP7 VAMP8 VASH2 VBP1 VCL VCP VIM VKORC1 VRTN VSNL1 WAC WDR45B WDR54 WDR77 WFDC2 WLS WNT5A WNT5B WNT8A WSB1 WWC2 ZBTB44 ZIC2 ZIC5 ZMYND8 ZNF581 ZNF770 ZSCAN10 ZWINT
Column: 41467_2023_43871_MOESM4_ESM.xlsx-DEG_list-Unnamed_41
Caption: dimensionality reduction and clustering of scRNA-seq data were performed using R package Seurat (v. 3.**1**)  Supplementary Data 1

Genes (1334): A1BG ABCF1 ABCG2 ABL2 ABLIM1 ABRACL ABRAXAS1 ACAT2 ACKR3 ACTA2 ACTB ACTC1 ACTG1 ACTN1 ADAM12 ADAMTS1 ADAMTS6 ADGRA2 ADGRL4 ADH5 ADRA2C ADSS2 AEBP1 AGTRAP AIF1L AKAP12 AKAP13 AKIRIN1 AKT1 ALCAM ALDH1A2 ALPL ALYREF AMD1 AMIGO2 ANGPT1 ANP32A ANP32B ANP32E ANTXR1 ANTXR2 ANXA1 ANXA2 ANXA6 AP1M2 AP1S1 AP1S2 APCDD1 APEX1 APLNR APLP1 APLP2 APOC1 APOE APRT ARAP3 ARF4 ARHGAP29 ARHGAP5 ARHGDIB ARHGEF40 ARL2 ARL2BP ARL4A ARL4C ARL6IP4 ARL6IP5 ARMC9 ARMCX3 ARPC5 ARPC5L ART5 ASAP2 ASNS ATIC ATP12A ATP2B1 ATP5F1E ATP5PD ATP6V1F ATXN7L3B AURKA B2M B3GNT7 BAD BAMBI BAZ2B BBLN BCAR1 BCAT1 BCL2L12 BEX1 BGN BIK BIN1 BIRC5 BMERB1 BMP1 BMP2 BMP4 BMP7 BMPR2 BNIP3L BOLA3 BPNT2 BRD7 BRI3 BTG1 C12orf57 C1GALT1 C1QBP C1QTNF6 C1orf21 C5orf24 CA12 CA2 CACYBP CADM1 CALCRL CALD1 CALM2 CALU CAMK2N1 CAPN2 CARHSP1 CAST CAVIN1 CAVIN3 CBR1 CCDC137 CCDC167 CCDC80 CCDC85B CCDC88A CCN1 CCN2 CCNA2 CCNB1 CCNB2 CCNG2 CCT2 CCT3 CCT4 CCT5 CCT6A CCT8 CD151 CD1D CD248 CD276 CD2AP CD34 CD59 CD63 CD81 CD9 CD99 CDC20 CDC42 CDC42EP1 CDC42EP5 CDC6 CDCA2 CDCA7 CDH1 CDH11 CDH13 CDH2 CDK6 CDKN1C CDKN2B CDKN3 CDX1 CDX2 CDX4 CEBPZ CEMIP2 CENPE CENPF CENPH CENPU CEP170 CERS4 CFC1 CFL1 CFLAR CHAF1A CHCHD2 CHD9 CHEK1 CHMP3 CHORDC1 CHST1 CHSY1 CIBAR1 CIRBP CITED2 CKAP4 CKS1B CKS2 CLDN10 CLDN6 CLDN7 CLEC11A CLIC1 CLMP CMTM3 CNN1 CNN2 CNN3 CNTNAP2 COA1 COA4 COL11A1 COL15A1 COL18A1 COL1A1 COL1A2 COL27A1 COL3A1 COL4A1 COL4A2 COL4A5 COL5A1 COL5A2 COL6A1 COL6A2 COL6A3 COLGALT1 COMMD3 COMT COQ2 COTL1 COX17 CPXM1 CRABP1 CRABP2 CRHBP CRIP2 CRIPTO CRISPLD1 CRLF1 CRTAP CRYGS CSE1L CSRNP3 CSRP1 CST3 CTHRC1 CTNNAL1 CTSB CTSC CTSD CTSV CTSZ CTTNBP2 CTXN1 CUEDC2 CXADR CXCL14 CXCR4 CYB5A CYCS DAB2 DACH1 DACT1 DACT3 DAD1 DAP DBF4 DBI DCAF13 DCHS1 DCP2 DCTN3 DCUN1D5 DDAH2 DDR2 DDT DDX18 DDX21 DDX27 DDX46 DECR1 DEF8 DEK DENR DEPDC1B DGKH DHCR24 DHFR DHX36 DIAPH2 DIO3 DKC1 DKK1 DKK2 DLC1 DLGAP5 DLK1 DLL3 DLX5 DMD DMKN DNAJA1 DNAJC1 DNAJC7 DNMT1 DNMT3B DOK4 DPP7 DPY30 DPYSL4 DRG1 DSC2 DSEL DSG2 DSP DSTN DTWD2 DTYMK DUSP5 DUSP6 DUT DYNC1I2 DYNLT3 DYRK2 DYRK4 EBP ECE1 ECI2 ECSCR EDIL3 EDN1 EDNRA EEF1B2 EEF1E1 EFEMP2 EFNB2 EGFL7 EGFLAM EGLN3 EID1 EIF1AX EIF2S3 EIF3A EIF3B EIF3K EIF4EBP1 EIF5 EIF5A ELK3 EMILIN1 EMP3 ENC1 ENDOD1 ENG ENO1 ENSA ENTPD1 ENY2 EPCAM EPHX1 EPRS1 EPS8 ERBB4 ERBIN ERCC1 ESAM ESRP1 ETF1 ETS1 ETS2 EVA1B EVI5 EVL EVX1 EXOSC3 EXOSC5 EXOSC8 EZR F2R FABP5 FADS2 FAM114A1 FAM169A FAM3C FAM43A FAM89B FARP1 FAT4 FBL FBLN1 FBLN2 FBN1 FBN2 FBXO5 FCGRT FDX1 FEN1 FHL1 FHL3 FHOD1 FIBIN FILIP1 FILIP1L FJX1 FKBP10 FKBP14 FKBP4 FKBP7 FKBP9 FLI1 FLNA FLRT2 FLT1 FMNL3 FN1 FNDC3B FOS FOXC2 FOXH1 FOXM1 FOXO3 FOXS1 FRAS1 FRMD4B FRMD6 FSTL1 FTH1 FTL FURIN FXYD5 FXYD6 FZD2 FZD7 G3BP1 GABARAPL2 GABRB3 GADD45B GAL GALNT1 GALNT2 GAP43 GAPDH GASK1B GATA4 GATA6 GBP4 GCHFR GCSH GGCT GINS2 GLRX GMNN GMPR GNAS GNB2 GNG11 GNG12 GNG4 GNG5 GOLGB1 GPATCH4 GPC3 GPM6B GPR161 GPR37 GPX4 GPX7 GPX8 GRINA GRN GSN GSTM3 GTF3A GUK1 GYPC H1-2 H1-3 H2AJ H2AZ1 H4C3 HADHB HAND1 HAND2 HAPLN3 HAS2 HDAC2 HDAC7 HELLS HES1 HES4 HES7 HEY1 HHEX HLA-C HLA-DQB1 HLA-E HMCN1 HMGA1 HMGA2 HMGB2 HMGB3 HMGN2 HMMR HMX1 HNRNPA1 HNRNPA3 HNRNPAB HNRNPC HNRNPD HNRNPF HNRNPH3 HNRNPR HNRNPU HOMER3 HOOK3 HOXA1 HOXA10 HOXA11 HOXA13 HOXB2 HOXB4 HOXB5 HOXB6 HOXB8 HOXC6 HOXC8 HOXC9 HP1BP3 HSBP1 HSD17B4 HSD17B7 HSP90AA1 HSP90AB1 HSP90B1 HSPA13 HSPA4 HSPA8 HSPA9 HSPB1 HSPD1 HSPE1 HSPG2 HSPH1 HTRA1 HVCN1 ID1 ID2 ID3 ID4 IDH1 IDH2 IDS IER2 IER3 IER3IP1 IFI16 IFITM2 IFITM3 IFRD1 IFT20 IGF1 IGF2R IGFBP2 IGFBP3 IGFBP4 IGFBP5 IGFBP7 IGLON5 IKBIP IL11RA IL6ST ILK INKA1 IPO5 IQGAP2 IRF2BP2 ISCU ISG15 ISM1 ITGA1 ITGA4 ITGA5 ITGAV ITGB1 ITGB5 ITGB8 ITM2B ITM2C ITPRID2 ITPRIPL2 JAG1 JAK1 JAM3 JCAD JPT1 JUN JUNB JUND KCTD12 KDELR2 KDELR3 KDM6B KIF20B KIF26B KIFAP3 KLF2 KLF3 KLF6 KLHL4 KNOP1 KPNA2 KPNB1 KRR1 KRT18 KRT19 KRT8 KRTCAP2 L1TD1 LAMB1 LAPTM5 LARP7 LARS1 LASP1 LBH LDHB LDLRAD4 LEPROT LGALS1 LIMCH1 LIN28A LIN28B LIX1 LIX1L LMCD1 LMNA LMNB1 LMO2 LMO4 LOXL1 LOXL2 LPP LRRC17 LSM3 LSM4 LSM5 LSM6 LSR LTBP4 LUM LYAR LYL1 LYPD6B MACF1 MACROH2A1 MACROH2A2 MAD2L1 MAFB MAGED2 MAGEH1 MAML2 MAN1A1 MAP1B MAP1LC3A MAP3K1 MARCKS MARVELD1 MBNL1 MBNL2 MCAM MCM3 MCM4 MCM5 MCM7 MCOLN3 MCRIP1 MDFI MDH1 MDK MDN1 MECOM MEF2C MEIS2 MESP1 MEST METAP2 METRN METRNL METTL9 MEX3A MFAP2 MFAP4 MFGE8 MFHAS1 MGAT4B MGME1 MGST1 MGST3 MICOS13 MID1IP1 MIER1 MIMS2 MIS18A MIXL1 MLLT11 MLLT3 MLXIP MMADHC MME MMP14 MMP2 MPC2 MPPED2 MPRIP MRC2 MRPL11 MRPL12 MRPL15 MRPL20 MRPL3 MRPL50 MRPS12 MRPS15 MRPS34 MRS2 MRTO4 MSH6 MSN MSRB2 MSRB3 MSX1 MT-ATP6 MT-CO3 MT-ND2 MT-ND4 MT1X MTCH2 MTHFD1 MTX2 MXD4 MXRA5 MXRA8 MYADM MYBL2 MYC MYCN MYDGF MYH9 MYL12B MYL6 MYL9 MYO10 MZT2B NAE1 NAMPT NAP1L4 NARS1 NASP NCAPG NDUFAF3 NDUFB9 NDUFV2 NECTIN2 NENF NES NETO2 NEXN NFIC NHERF2 NHS NICOL1 NID1 NID2 NIFK NIPA1 NKD1 NLGN4X NLRP1 NOL4L NOLC1 NOP16 NOP56 NOP58 NOTCH3 NPFF NPM1 NPR1 NPW NPY NQO1 NQO2 NR2F2 NR6A1 NREP NRP1 NRP2 NT5C NT5DC2 NTRK3 NTS NUCB1 NUCB2 NUCKS1 NUCLEOLIN NUDC NUDT1 NUDT15 NUDT21 NUMA1 OAT ODC1 OLFML3 ORAI2 ORC6 OS9 OST4 P2RY1 P3H1 P3H2 P3H3 P3H4 P4HA1 P4HB PA2G4 PABPC4L PACS1 PAG1 PAICS PAK1IP1 PALLD PAPSS1 PARK7 PARP1 PARVA PAWR PCDH17 PCDH18 PCDH7 PCDH9 PCDHB2 PCED1B PCLAF PCNA PCOLCE PDE4B PDGFA PDGFRB PDHB PDIA6 PDLIM1 PDLIM2 PDLIM3 PDLIM5 PDLIM7 PECAM1 PEG10 PET100 PFDN4 PFKP PGF PGM1 PGP PGRMC1 PHACTR2 PHACTR3 PHC2 PHF19 PHGDH PHLDA2 PHLDB2 PHPT1 PHTF2 PITX1 PITX2 PKM PKN1 PLA2G2A PLAGL1 PLD3 PLEKHA5 PLK1 PLK2 PLOD1 PLOD3 PLP1 PLPPR3 PLS3 PLSCR1 PLTP PLVAP PLXNA2 PLXND1 PMAIP1 PMEPA1 PMP22 PNO1 PNP PNRC1 POLR1D POLR1F POLR3K POMP POP7 POU5F1 POU5F1B PPA1 PPAT PPIB PPIC PPID PPIF PPM1G PPP1CC PPP1R14C PPP1R15A PPP1R18 PRAF2 PRCP PRDM1 PRDX1 PRDX3 PRDX4 PRDX5 PRDX6 PRELID1 PRIM1 PRKDC PRMT1 PRPS1 PRR16 PRRX1 PRRX2 PRSS23 PRSS8 PRTG PSAT1 PSIP1 PSMA2 PSMB5 PSMC5 PSMD1 PSMD11 PSMD12 PTCH1 PTGES3 PTH1R PTK7 PTMS PTP4A1 PTP4A3 PTPN2 PTPRD PTPRZ1 PTTG1IP PXDN PYCARD QKI RAB13 RAB25 RAB2A RAB31 RAB32 RAB3B RAB5C RABAC1 RAD51AP1 RAI14 RALB RAMP2 RAN RANBP1 RAP1B RARG RASL11B RASSF9 RBFOX2 RBM25 RBM7 RBM8A RBMS1 RBMS3 RBPMS2 RCN1 RCN3 REPIN1 RESF1 REXO2 RFC3 RFC4 RFLNB RGCC RGS2 RGS3 RGS5 RHOB RHOBTB1 RHOJ RIDA RNASE1 RNASEH2B RNF7 ROBO2 RPA3 RPL11 RPL12 RPL22L1 RPL26 RPL31 RPL36A RPL41 RPL7 RPL8 RPLP0 RPS10 RPS14 RPS17 RPS18 RPS2 RPS21 RPS27A RPS27L RPS3 RPS4X RPS6 RPSA RRAS RRAS2 RRM2 RSL1D1 RSPO2 RTL8C RTN4 RUNX1T1 RUVBL1 S100A10 S100A11 S100A13 S100A16 S100A6 S1PR3 SALL1 SALL4 SASH1 SAT2 SCG3 SCGB3A2 SCPEP1 SCUBE3 SCX SDCBP SEC13 SEC23A SEC31A SEC61G SELENOM SELENOW SEMA6A SEPHS1 SEPTIN11 SEPTIN6 SEPTIN7 SERBP1 SERF2 SERINC3 SERINC5 SERPINB9 SERPINE2 SERPINH1 SESN3 SET SFPQ SFRP1 SFRP2 SH3BGRL SH3BGRL3 SH3PXD2A SHC1 SHC2 SHISAL2B SINHCAF SIPA1L2 SIRAL2 SKA1 SKAP2 SLC16A1 SLC16A2 SLC25A5 SLC27A3 SLC2A1 SLC2A4RG SLC38A1 SLC38A2 SLC39A10 SLC3A2 SLC7A5 SLC7A8 SLFN5 SLIRP SLIT2 SLIT3 SMAD9 SMC2 SMC5 SMC6 SMURF2 SNCAIP SNRPA1 SNRPB SNRPD1 SNRPD3 SNRPE SNRPF SNRPG SNRPN SNX3 SOX11 SOX17 SOX18 SOX4 SP5 SPARC SPINT1 SPINT2 SPOP SPRY1 SPRY2 SPTBN1 SRGAP2C SRPK1 SRPX2 SRRM1 SRRT SRSF2 SRSF7 SRSF8 SSBP1 SSBP3 SSBP4 SSR2 SSR4 SSRP1 SSU72 ST6GAL2 ST6GALNAC3 ST8SIA4 STIL STIP1 STK38L STOM STX10 SUB1 SUGT1 SULF1 SULF2 SUPT16H SVIL SYMPK SYNE4 SYNPO SYT1 TAGLN TAGLN2 TAX1BP1 TAX1BP3 TBX2 TBX3 TBX4 TBX6 TBXT TCAF1 TCEAL4 TCEAL7 TCF12 TCF4 TCF7L1 TCF7L2 TCIM TCOF1 TDG TEK TENT5A TERF1 TFAM TFPI TFPI2 TGFB1 TGFB1I1 TGFBI TGFBR1 THBS1 THOC7 THRAP3 THY1 TIMCC TIMM10 TIMM13 TIMP1 TIMP2 TIMP3 TK1 TKT TLE4 TLE5 TLN1 TLR4 TM4SF1 TM4SF18 TM7SF2 TMED3 TMEM100 TMEM119 TMEM131 TMEM141 TMEM154 TMEM204 TMEM219 TMEM263 TMEM47 TMEM54 TMEM88 TMEM97 TMSB10 TMSB15A TMSB4X TNFAIP8 TNFRSF10B TNFRSF19 TNNT1 TNRC18 TNS3 TOMM40 TOMM7 TOP1 TOP2A TPD52 TPM1 TPM2 TPM4 TPST1 TPST2 TPX2 TRIL TRIM28 TRIM38 TRIM71 TRIM8 TRIOBP TRPS1 TSC22D3 TSPAN13 TSPAN15 TSPAN4 TSPAN5 TSPO TSR1 TSTD1 TTC3 TTF2 TTN TTYH3 TUBA1A TUBA1C TUBB2A TUBB2B TUBB6 TWF1 TWIST1 TXN TXNIP UACA UBA2 UBC UBE2C UBE2J1 UBE2S UBXN4 UCHL1 UCHL3 UGP2 UNC5B UNG URAD USP1 VAMP8 VASH1 VCAN VEGFB VGLL4 VIM VMO1 VMP1 VPS28 VRTN WDR43 WDR77 WFDC1 WFDC2 WLS WNT3A WNT5A WNT5B WNT8A WSB1 WWTR1 XRCC5 XRCC6 XRN2 YIPF3 YIPF5 YWHAH ZC3HAV1 ZCCHC24 ZDHHC12 ZEB1 ZEB2 ZFHX3 ZFHX4 ZFP36L1 ZFP42 ZFYVE16 ZKSCAN1 ZMIZ1 ZNF292 ZNF326 ZNF428 ZNF462 ZNF503 ZNF521 ZNF706 ZNHIT1 ZWINT ZYX
Column: 41467_2023_43871_MOESM4_ESM.xlsx-DEG_list-Unnamed_49
Caption: dimensionality reduction and clustering of scRNA-seq data were performed using R package Seurat (v. 3.**1**)  Supplementary Data 1

Paper: PMC10762101 (part 2 of 2)
